Paper: PMC7597844
Gene lists read by software from the paper's tables and supplementary files (Rummagene). Names were converted to human gene symbols, whatever the organism studied; row order is not kept.

Column: mmc2.docx-0-Gene
Caption: Supplementary Data 2
Genes (7): CNTF, IGFBP1, MAPK9, NFKBIA, OCLN, PPARA, TJP1
